Gene lists read by software from the paper's tables and supplementary files (Rummagene). Names were converted to human gene symbols, whatever the organism studied; row order is not kept.

Genes (6): GAPDH, KCTD5, MAP3K3, RNF144B, TRIM2, TRIM27
Column: Supplementary_Data2.xlsx-Table_SIII-Table_SIII_Primers_used_for_RT-qPCR_validation

Genes (11): HERC1, KCTD5, MAP3K3, RNF125, RNF144B, RNF180, RWDD3, TRIM2, TRIM27, USP49, USP54
Column: Supplementary_Data2.xlsx-Table_SV-Table_SV_Hypothesis_testing_for_PH

Genes (596): AAK1, ABCB8, ABCD1, ABCF2, ABHD11, ABHD12, ACD, ACTR1B, ADCK5, ADISSP, ADPRS, ADRM1, AIP, AKIP1, AKR7A2, ALDH16A1, ALDH4A1, ALG1, ALKBH4, ALKBH7, ANKRD54, ANTKMT, AP4M1, APRT, ARHGAP39, ARL2, ARPC5L, ASB6, ATAD3A, ATF5, ATP6AP1, ATP6V1E1, AURKAIP1, B3GALT6, B3GAT3, B4GALT2, B4GALT7, BABAM1, BAD, BAX, BBLN, BCAT2, BCKDK, BCL2L12, BCL7C, BIN1, BOP1, BRMS1, BUD23, C19orf25, C19orf47, C19orf53, C19orf73, C1orf35, C8orf33, C8orf82, C9orf78, CARD19, CCDC106, CCDC107, CCDC71, CCDC85B, CCNQ, CD2BP2, CD320, CDIPT, CDK11B, CDPF1, CHCHD10, CHCHD6, CHLSN, CHMP1A, CHMP6, CHRAC1, CIAO3, CLDN3, CLDN4, CLIC1, CLPP, CNFN, CNPY3, COMMD4, COMMD5, COMMD6, COMTD1, COPE, CORO1B, COX6B1, CPEB2, CPLANE2, CPSF1, CPSF4, CPTP, CREB3, CTU2, CUEDC2, CYB561D2, CYBA, CYC1, DALRD3, DDAH2, DDX49, DECR2, DEDD2, DGCR6L, DMAC2, DNAJA3, DNAJC30, DNAJC4, DNASE1L1, DNPEP, DNPH1, DOLPP1, DPM2, DRAP1, DVL1, DYNC2I2, E2F4, ECH1, ECI1, ECSIT, EDF1, EEF1D, EEF2KMT, EEFSEC, EID2, EIF3D, EIF3K, ELOB, ELOF1, EMC10, EMD, ENDOG, ENTR1, EOLA1, EOLA2, EPHB4, ERCC1, ESRRA, ETV2, EXOSC4, EXOSC5, F8A1, FAAP20, FAHD1, FAM174C, FAM234A, FAM241B, FAM3A, FAM50A, FAM50B, FAM89B, FASTK, FBL, FBXL6, FBXW5, FIBP, FLOT1, FLYWCH2, FPGS, FRK, GADD45GIP1, GALK1, GAMT, GCAT, GCDH, GDI1, GET3, GFER, GIPC1, GMPPA, GNB2, GNG5, GNPTG, GPAA1, GPANK1, GPATCH3, GPR137, GPS1, GPX1, GPX4, GRWD1, GTF3C5, GUK1, H1-10, H2AJ, HACL2, HAGH, HAGHL, HCFC1R1, HDHD5, HES4, HGH1, HIRIP3, HMBS, HMOX2, HSD11B1L, HSD17B1, HSD17B8, HSF1, HSPB1, HYAL3, IDH3G, IFRD2, IKBKG, IMPDH1, ING4, INTS11, IRF7, ISOC2, JMJD4, JMJD8, JOSD2, KAT5, KATNB1, KDF1, KIAA2013, KPTN, KXD1, LAGE3, LCMT1, LENG1, LIN7B, LPAR2, LRRC14, LRRC20, LRRC47, LRRC61, LRRFIP2, LRWD1, LSM4, LSM7, LYPLA2, MACROD1, MAF1, MAN1B1, MARCHF2, MCRIP1, MCRIP2, MDH2, MDK, MECR, MED18, MED29, MEPCE, METRN, METTL26, METTL27, MICOS13, MIF4GD, MIIP, MLST8, MON1A, MOSPD3, MPG, MPV17L2, MRPL12, MRPL14, MRPL15, MRPL23, MRPL28, MRPL34, MRPL4, MRPL41, MRPL54, MRPL55, MRPS12, MRPS2, MRPS34, MVB12A, MVK, MYDGF, MZT2A, MZT2B, NAA10, NAA60, NADK, NAGPA, NAPA, NAT14, NCAPH2, NDUFA3, NDUFAB1, NDUFAF3, NDUFB10, NDUFB7, NDUFS8, NDUFV1, NELFB, NFKBIB, NFKBIL1, NICOL1, NINJ1, NME3, NME4, NMRAL1, NOC2L, NOSIP, NPRL3, NR1H2, NR2C2AP, NR2F6, NSMCE1, NSMF, NSUN5, NT5C, NTHL1, NUBP1, NUBP2, NUDC, NUDT16L1, NUDT18, NUDT22, NUDT8, OAZ1, OPLAH, OTUB1, OXLD1, PAF1, PAFAH1B3, PANK4, PARD6A, PAXX, PCBP4, PCIF1, PCYT2, PDAP1, PEF1, PELI3, PEPD, PEX10, PEX14, PEX16, PEX39, PGAP6, PGLS, PHETA1, PHETA2, PIGQ, PIH1D1, PIN1, PITHD1, PKN3, PLEKHF1, PLEKHJ1, PLOD3, PLPP2, PMPCA, POLR2I, POLR2J, POLR2L, POLR3K, POMGNT1, POR, PPP1CA, PPP1R14B, PPP1R16A, PPP1R35, PQBP1, PRDX2, PRDX5, PRKAR1B, PRMT1, PRR14, PRR19, PSENEN, PSMC4, PSMD8, PTCD1, PTGES2, PTPA, PUF60, PUSL1, PYCR1, PYCR3, QPCTL, R3HCC1, RAB34, RAB40C, RABAC1, RABGGTA, RABL6, RAC3, RALY, RBM42, RCC1L, RCE1, RELA, REX1BD, REXO4, RFXANK, RGS14, RHBDD2, RHBDF1, RHBDL1, RNASEH2C, RNF113A, RNF208, RNF25, RNPS1, RPL10, RPL18A, RPL28, RPL36, RPLP2, RPS15, RPS19BP1, RPS28, RPS6KA4, RPS6KB2, RPUSD1, RRP1, RRP7A, RRP9, RTN4R, RUSF1, RUVBL2, SAC3D1, SARS1, SCAND1, SCRIB, SCYL1, SDCCAG8, SDF4, SDHAF1, SDSL, SELENOM, SERTAD3, SF3B5, SH2B2, SHARPIN, SHISA4, SIPA1, SIRT2, SLC10A3, SLC1A5, SLC25A10, SLC25A20, SLC25A22, SLC25A38, SLC25A39, SLC25A5, SLC2A4RG, SLC2A8, SLC33A2, SLC35H1, SLC37A4, SLC38A7, SLC52A2, SLC66A1, SLC66A2, SLX9, SMCO4, SMIM29, SMPD2, SNRPD2, SNTA1, SNU13, SNX17, SPATA2L, SPATC1L, SRM, SSNA1, SSU72, ST14, STAP2, STARD3, STK16, STK32C, STOML1, STUB1, STX10, STX4, SURF2, SWSAP1, SYCE1L, SYNGR2, SZRD1, TAF6, TBC1D10B, TBCB, TBKBP1, TBL2, TBL3, TCEA2, TECR, TESK1, TEX264, TFPT, THAP11, THAP3, THAP7, THAP8, THOC6, THYN1, TIGD5, TIMM13, TIMM29, TIMM50, TMED1, TMEM101, TMEM120A, TMEM134, TMEM147, TMEM160, TMEM186, TMEM187, TMEM203, TMEM205, TMEM250, TMEM39B, TMEM52, TMUB1, TMUB2, TOMM7, TOP1MT, TOR2A, TP53I13, TPRA1, TPRN, TRAF2, TRAPPC4, TRAPPC6A, TRIP6, TRIR, TRMT61A, TRPT1, TSC22D4, TSEN34, TSPO, TSR3, TUBB4B, TUSC2, TWF2, TXN2, UBA52, UBAC1, UBALD1, UBE2I, UBE2J2, UBE2M, UBIAD1, UBL4A, UBXN1, UCK1, UFSP1, UQCC4, URM1, USB1, USE1, USF2, VAC14, VAMP5, VEGFB, VMO1, VPS37D, VPS51, VWA1, WDR24, WDR5, WDR74, WRAP73, YDJC, YIF1A, YIF1B, YIPF2, ZBTB17, ZC3H3, ZDHHC12, ZDHHC24, ZFP41, ZFPL1, ZFTRAF1, ZMAT5, ZMYND19, ZNF16, ZNF205, ZNF213, ZNF250, ZNF3, ZNF34, ZNF408, ZNF48, ZNF517, ZNF576, ZNF581, ZNF623, ZNF696, ZNF7, ZNF707, ZNF747, ZNF764, ZNF768, ZNHIT2, ZNRD2, ZSCAN21
Column: Supplementary_Data2.xlsx-Table_SVII-Table_SVII_List_of_genes_comprising_the_MEmagenta_module_identified_by_WGCNA_total_n_597_genes

Genes (97): ANAPC1, ANAPC11, ANKIB1, ATG16L1, AUP1, BRWD3, CBLB, COPS6, CRBN, DCAF12, DCAF16, DCUN1D3, DDI1, DNAJC2, ESR1, FAAP20, FBXL3, FBXL5, FBXL6, FBXO6, FBXO7, G2E3, GAN, HECW2, HERC1, KAT2B, KCTD5, KLHL10, KLHL12, MAP3K3, MED8, MINDY2, N4BP2, NAE1, NUP43, OSTM1, OTUD1, OTUD7A, PAFAH1B1, PARD6B, PCGF1, PELI3, PIAS1, PIAS3, PJA2, PSEN2, PSMD4, RAB40C, RCE1, RHOBTB3, RNF11, RNF113B, RNF125, RNF13, RNF144B, RNF180, RNF181, RNF208, RNF213, RNF38, RWDD3, RYBP, SDCBP, SHARPIN, SPRTN, SPSB2, STAMBPL1, SUMO4, TBL1XR1, TDRD3, TRAF2, TRAF7, TRIM2, TRIM25, TRIM27, TRIM35, TRIM37, TTC3, UBA6, UBAP2L, UBE2Q1, UBE2V1, UBL4A, UBQLN4, UBR5, UCHL3, UFSP1, USP12, USP21, USP28, USP39, USP49, USP54, WDR12, YOD1, ZMIZ1, ZRANB3
Column: Supplementary_Data2.xlsx-Table_SVIII-Unnamed_1

Genes (8): KCTD5, MAP3K3, RNF125, RNF144B, RNF180, RWDD3, TRIM2, TRIM27
Column: Supplementary_Data2.xlsx-Table_SXIII-Table_SXIII_Risk_modelling_factors_LASSO

Paper: PMC13698796
